Source: Rummagene, which extracts columns of genes from supplementary tables. Genes are given as human symbols even where the study used another organism, and not in the table's order.

Genes (389): PALM2AKAP2 CHCHD10 NID1 CXCL13 PVR SMOC1 IGF1R CTHRC1 NBL1 B4GALT1 ROBO2 CCL15 CTSL TMSB10 CHRDL1 MAP2 KRT19 IL6ST ANGPTL2 PSAP CCL20 INSL5 ACE2 IGF2R IGFBP1 MATN2 GRN ACVRL1 CD274 VEGFA GPR37 LRG1 SPP1 C9 SORCS2 CXCL11 PIGR ITGB6 GAST TNF LEO1 CCN4 SCARF1 LTBP3 PRG2 SHISA5 CRIM1 B2M CD302 CHGA WFDC2 WNT9A DCTPP1 IGFBP7 TGFB1 LETM1 STC1 ACTA2 GM2A TIMP1 AGRN RARRES2 FUT3 COL4A1 DPY30 ELN EDA2R WIF1 AGR2 AREG BPIFB1 DPP10 CCL3 VSIG4 HAVCR1 SNRPB2 LPCAT2 MUC13 CD80 WARS1 REG4 RNASE1 HIP1R BST2 ULBP2 HSPG2 CXCL10 VSIG2 BAMBI CA9 PCDH17 SERPINB8 CDCP1 TNFRSF21 TNFRSF10B NEFL RNASET2 OSCAR COL6A3 MSR1 SCARF2 AOC3 TNFRSF14 LAYN EFNA4 RNF149 GALNT5 CD27 IL17C CD276 PPL ADA2 CCL14 IL18BP DLL1 NPTX1 MDK LRRC25 ADAMTSL2 EPPK1 CD300A IL19 IL18R1 FGL1 GPRC5C LGALS1 TREM2 CA12 HSPB6 TCOF1 GGT1 LAIR1 NCR3LG1 DDR1 ROBO1 KLK14 GDNF CILP IL33R LAMA4 IGFBP4 TNFRSF8 GP2 CCDC80 PRSS2 FGF21 ITIH3 HGF BTN3A2 GPKOW ECHS1 GIPC2 MAD1L1 ADGRG1 TFF2 NECTIN2 REG1A DSC2 LGALS9 THBS2 LTBR TNFRSF11B LRIG1 CD83 SERPINA11 IL6 SEL1L LILRB4 LILRB2 ATRAID LGALS4 PTN CALCA LTA4H HYAL1 ZBTB17 SPON1 TPR ITGBL1 SPON2 CHI3L1 FSTL1 ADAMTS16 MMP8 TNFRSF9 INHBB HAVCR2 EFEMP1 LAMP3 C1QTNF1 TNFRSF13B SIGLEC8 EDN1 LBP CD163 NPPB BAIAP2 NT5C1A EFNA1 RELT CLEC14A RSPO3 DDAH1 CXCL9 CEACAM5 NUCB2 OXCT1 SPINK4 ITGA5 TNFSF13B TXNDC15 SPINK1 CST3 CEACAM1 ANGPTL4 TGFBR2 SLAMF8 FGFR2 CLEC5A PLA2G15 SERPINA3 MAMDC2 CRELD1 EPHB4 LMOD1 EFHD1 NFASC IGSF8 TNFRSF19 NPL SRPX TNFRSF11A ADM COL24A1 CKAP4 CLEC6A TPP1 TFF1 CSF1 ALCAM EBI3 FSTL3 MMP12 FGA POF1B CKB SCPEP1 CD79B RBFOX3 PDCD1 TGFA CDH2 POLR2F HMOX2 TNFRSF12A ORM1 CD74 CPXM2 CDH3 ADAM12 DTNB OGN CCL7 VWA1 ENAH FABP3 MFAP4 IL15 RRM2 TNC OSMR ANGPT2 TNFSF13 LYPD3 POSTN IGSF3 KLK11 FOLR1 GRPEL1 FABP4 NECTIN4 KRT18 SERPINA1 TNFRSF1B SFTPA2 NPDC1 EPHA2 CHCHD6 SEZ6L2 ICAM5 PTK7 LTBP2 CSTB MMP7 GFRA1 SCGB3A1 FBLN2 SIAE IL2RA DTX3 ANGPTL1 TNFRSF4 BCL2 MRC1 LMNB2 CCL23 VCAM1 BCAT1 SPINT1 SDC1 PIK3IP1 CD300LF RNASE6 IGFBPL1 GCHFR TIMP4 PGF IL1R1 CCN3 EPS8L2 NOS3 TFF3 CCL17 IMMT C7 CLEC1A MSLN TNFRSF1A COL18A1 IGFBP2 TNFRSF10A BRK1 PTPRZ1 NPC2 BCAM SCARB2 PRSS8 FCRLB FGF23 YAP1 VCAN TNFRSF6B GDF15 ASGR2 PDIA3 CD14 CEACAM6 REG1B IFI30 PLAUR MZB1 REN MECR NRCAM PLAU CXCL17 COL5A1 CD300E ST6GAL1 SIGLEC1 BMPER PRSS22 THY1 IL4R KLK4 CTSB CXCL8 IL10RB PLXNB2 CD300C COLEC12 IL1RN REG3A GOLM2 SUSD2 ADIPOQ MTUS1 OCLN ICAM1 TFPI2 CANT1 FLT3LG EPO SEPTIN8 NRP1 SMOC2 CLSTN2 NRP2 ESM1
Column: pone.0336845.s002.xlsx-Supplementary_Table_11-Supplementary_Table_11_Cumulative_AUC_values_of_proteins_significantly_associated_with_increase_in_risk_of_all-cause_mortality_within_5_Years

Paper: PMC12637995
